Paper: PMC12001416
Gene lists read by software from the paper's tables and supplementary files (Rummagene). Names were converted to human gene symbols, whatever the organism studied; row order is not kept.

Column: 12885_2025_Article_14095.nxml-Table_1-Gene_symbole; 12885_2025_Article_14095.nxml-Table_1-Ensemeble_ID
Genes (56): AAMP ADCY3 ANTXR1 AP1B1 APOBEC3B AQP4 ASCC2 C22orf31 CABP7 CASP8 CBX6 CCDC157 CENPO CHEK2 CHST9 CPLX1 DLX1 DNAJC27 DTNB DUSP18 EFR3B EWSR1 FAM13A FANCL FLACC1 FZD7 HORMAD2 HSCB KCNJ4 KIF3C KLHL29 KREMEN1 LRATD1 MAFF MTMR3 OSM PCGF3 PLA2G6 POMC PRKAG3 PTRHD1 RPL37A SLC16A8 SLC35E4 SMTN STRADB SUMO1 TMEM175 TMEM237 TNP1 TNS1 TOMM22 TUBA4A VIL1 WDCP XBP1

Column: 12885_2025_14095_MOESM1_ESM.xlsx-Sheet1-Table_S1_The_significant_genes_for_breast_cancer_risk_in_cross-tissue_FUSION_analysis
Genes (475): A3GALT2 AAMP ABCB8 ABCC6 ABCG2 ABHD1 ABITRAM ACAD9 ACKR3 ACO1 ACTN1 ADAMTS3 ADAP2 ADCY3 ADO ADSS1 AK2 AKAP9 AKIRIN1 AKT1 ALG1L2 ANKRD61 ANO1 ANXA13 AOC1 AP1M1 AP1S3 AP5S1 APOBEC3A APOBEC3B AQP4 ARFGAP3 ARG2 ARHGAP42 ARHGEF5 ARNT2 ARPC2 ATAD3A ATAD5 ATG10 AZIN2 B3GALT2 B4GAT1 BAZ1A BBS1 BBS7 BCAS4 BEST4 BHMT BMP8A BORCS5 BRMS1 BTBD19 C12orf43 C17orf100 CA12 CALHM2 CALR CAPRIN2 CASP8 CATSPERT CBX6 CBX8 CCDC170 CCDC88C CCDC91 CCNA2 CCNE1 CCS CD1E CD274 CD79B CDC14B CDC25B CDH2 CDKN2B CDKN2C CENPB CENPO CENPS CENPW CEP120 CEP162 CEP41 CEP85L CFL1 CHD9NB CHEK2 CNPPD1 COL9A3 COMP COPRS COPS2 CORT COX11 CPT1A CRHR1 CRISPLD1 CRLF3 CTBP1 CTNNAL1 CTSF CTSW CYBRD1 CYP2U1 CYP51A1 DAGLB DCAF6 DCAKD DCPH1 DEGS2 DFFA DHX40 DIAPH1 DIDO1 DIP2A DIRAS3 DNAJC1 DNAJC27 DNMT3A DPP3 DRC11 DUSP18 EBF1 ECE2 EDN1 EFNA3 EFR3B EIF1AD EIF2B3 ELL ELP1 EMB EMID1 EPB41L4A EXD2 EXO1 EXOSC9 FAH FAM177A1 FAM220A FAM227B FARSA FBXO25 FCHO2 FES FGF7 FGFR2 FGFR3 FIBP FLACC1 FNDC5 FNTB FRRS1L FTCD FTO FZD7 GAK GAL GALNS GCNT2 GDAP2 GDPD1 GIPR GLDN GNE GNG12 GOLGA7 GOSR1 GPBAR1 GRHL2 GSTM1 GSTM2 GSTM3 GSTM4 GSTM5 HABP4 HAP1 HDDC3 HECTD3 HEXIM1 HLF HMGCL HNF4G HOXA6 HOXC10 HOXC6 HSCB HSD17B1 HSD17B3 HSF2 HSF2BP IFITM3 IGF2 IGHMBP2 IL10RB IL13 IL19 IL4R IMP3 INF2 INS INTS11 INTS8 IPO8 ISYNA1 KCNH2 KCNN4 KCTD1 KDM7A KIAA0753 KIF2C KLB KLF2 KLHDC7A KLHL17 KRTCAP3 L3MBTL3 LACTB LEKR1 LGALS1 LIF LINC02798 LMX1B LRRC25 LRRC3B LRRC40 LRRD1 LRRIQ4 LSP1 LTO1 LYNX1 LYPD5 MAEA MAFF MAGI1 MAN2A2 MAP3K1 MAP3K3 MAP4K5 MAPT MARCHF11 MARCHF3 MASP1 MED31 METTL9 MFSD2B MIER3 MLLT10 MMACHC MOB2 MORC2 MPND MRGPRD MRGPRF MRPL12 MRPL23 MRPS30 MRTFA MS4A6A MSH6 MTG2 MTMR11 MTMR3 MUS81 MUTYH MYEOV MYH9 MYO18A NCKAP1L NDUFB3 NEFH NEK10 NELFA NF2 NFU1 NOC2L NODAL NOSTRIN NOTUM NPIPB4 NPLOC4 NR2F6 NSMCE4A NTN4 NUP210 OPRL1 ORAI1 OSBP2 PACSIN2 PARP8 PARPBP PAX9 PCNT PDE6B PDLIM4 PDPR PDXK PEG10 PELI3 PERM1 PEX14 PHGDH PHKB PIGH PIGV PKD2 PLEKHN1 PLK3 PLN PMAIP1 PNKD POLN POLR2E POMC PPA2 PPM1K PPP2R3C PPP2R5E PPP6C PRC1 PRR33 PRXL2C PTCH2 PTCHD3 PTHLH PTRH2 PTRHD1 RAB15 RAB8B RAC1 RAD51B RALB RANBP9 RAPGEF6 RCC2 RCCD1 RCE1 RDH12 RFX3 RGS22 RIT1 RMDN1 RNASEH2C RNF145 RNF185 RNF212 RNF34 RNFT1 RNLS ROCK2 RPIA RPL37A RPLP0 RPS23 RPS6KB1 RPS8 RRP1B RSPH6A RSPO3 RTKN2 RUMY2 SAMD3 SCAI SCN3A SEC14L2 SEC14L4 SEC22B SECISBP2L SELENOM SERPINF1 SETBP1 SETD2 SETD4 SETD9 SGCE SHROOM1 SIVA1 SKIDA1 SLBP SLC14A2 SLC22A4 SLC22A5 SLC23A3 SLC25A29 SLC25A37 SLC25A47 SLC35E4 SLC38A6 SLC4A7 SLC4A8 SLC68A1 SMC2 SMIM43 SNRPD2 SNX32 SNX5 SPAG1 SPATA31D4 SPATC1L SPOCD1 SPON2 SPPL3 SPTBN2 SRGAP1 SRGAP2C SRMS SSBP4 SSR1 SSR3 STAU1 STC1 STRADA STRADB STXBP4 SYT11 TADA1 TBX15 TCEA2 TCN2 TDRP TEFM TENT5A TENT5C TESK2 THBS3 TIPARP TMBIM1 TMED3 TMEM151A TMEM176A TMEM176B TMEM245 TMEM44 TMIE TNNI2 TNNT3 TNS1 TOM1L1 TOP6BL TOX3 TPCN2 TPM1 TPSAB1 TRAK2 TRIM32 TSPAN32 TUBG2 UQCR10 UROD USP42 USP8 VMP1 WARS1 WASHC2A WDFY1 WDR38 WDR91 YBEY ZBTB42 ZDHHC13 ZDHHC18 ZDHHC24 ZFHX4 ZFP36L1 ZFYVE26 ZHX2 ZMAT5 ZNF320 ZNF367 ZNF404 ZNF45 ZNF800 ZNRF3 ZSWIM5

Column: 12885_2025_14095_MOESM1_ESM.xlsx-Sheet1-Unnamed_1
Genes (476): A3GALT2 AAMP ABCB8 ABCC6 ABCG2 ABHD1 ABITRAM ACAD9 ACKR3 ACO1 ACTN1 ADAMTS3 ADAP2 ADCY3 ADO ADSS1 AK2 AKAP9 AKIRIN1 AKT1 ALG1L2 ANKRD61 ANO1 ANXA13 AOC1 AP1M1 AP1S3 AP5S1 APOBEC3A APOBEC3B AQP4 ARFGAP3 ARG2 ARHGAP42 ARHGEF5 ARNT2 ARPC2 ATAD3A ATAD5 ATG10 AZIN2 B3GALT2 B4GAT1 BAZ1A BBS1 BBS7 BCAS4 BEST4 BHMT BMP8A BORCS5 BRMS1 BTBD19 C12orf43 C17orf100 CA12 CALHM2 CALR CAPRIN2 CASP8 CATSPERT CBX6 CBX8 CCDC170 CCDC88C CCDC91 CCNA2 CCNE1 CCS CD1E CD274 CD79B CDC14B CDC25B CDH2 CDKN2B CDKN2C CENPB CENPO CENPS CENPW CEP120 CEP162 CEP41 CEP85L CFL1 CHD9NB CHEK2 CNPPD1 COL9A3 COMP COPRS COPS2 CORT COX11 CPT1A CRHR1 CRISPLD1 CRLF3 CTBP1 CTNNAL1 CTSF CTSW CYBRD1 CYP2U1 CYP51A1 DAGLB DCAF6 DCAKD DCPH1 DEGS2 DFFA DHX40 DIAPH1 DIDO1 DIP2A DIRAS3 DNAJC1 DNAJC27 DNMT3A DPP3 DRC11 DUSP18 EBF1 ECE2 EDN1 EFNA3 EFR3B EIF1AD EIF2B3 ELL ELP1 EMB EMID1 EPB41L4A EXD2 EXO1 EXOSC9 FAH FAM177A1 FAM220A FAM227B FARSA FBXO25 FCHO2 FES FGF7 FGFR2 FGFR3 FIBP FLACC1 FNDC5 FNTB FRRS1L FTCD FTO FZD7 GAK GAL GALNS GCNT2 GDAP2 GDPD1 GIPR GLDN GNE GNG12 GOLGA7 GOSR1 GPBAR1 GRHL2 GSTM1 GSTM2 GSTM3 GSTM4 GSTM5 HABP4 HAP1 HDDC3 HECTD3 HEXIM1 HLF HMGCL HNF4G HOXA6 HOXC10 HOXC6 HSCB HSD17B1 HSD17B3 HSF2 HSF2BP IFITM3 IGF2 IGHMBP2 IL10RB IL13 IL19 IL4R IMP3 INF2 INS INTS11 INTS8 IPO8 ISYNA1 KCNH2 KCNN4 KCTD1 KDM7A KIAA0753 KIF2C KLB KLF2 KLHDC7A KLHL17 KRTCAP3 L3MBTL3 LACTB LEKR1 LGALS1 LIF LINC02798 LMX1B LOC124900467 LRRC25 LRRC3B LRRC40 LRRD1 LRRIQ4 LSP1 LTO1 LYNX1 LYPD5 MAEA MAFF MAGI1 MAN2A2 MAP3K1 MAP3K3 MAP4K5 MAPT MARCHF11 MARCHF3 MASP1 MED31 METTL9 MFSD2B MIER3 MLLT10 MMACHC MOB2 MORC2 MPND MRGPRD MRGPRF MRPL12 MRPL23 MRPS30 MRTFA MS4A6A MSH6 MTG2 MTMR11 MTMR3 MUS81 MUTYH MYEOV MYH9 MYO18A NCKAP1L NDUFB3 NEFH NEK10 NELFA NF2 NFU1 NOC2L NODAL NOSTRIN NOTUM NPIPB4 NPLOC4 NR2F6 NSMCE4A NTN4 NUP210 OPRL1 ORAI1 OSBP2 PACSIN2 PARP8 PARPBP PAX9 PCNT PDE6B PDLIM4 PDPR PDXK PEG10 PELI3 PERM1 PEX14 PHGDH PHKB PIGH PIGV PKD2 PLEKHN1 PLK3 PLN PMAIP1 PNKD POLN POLR2E POMC PPA2 PPM1K PPP2R3C PPP2R5E PPP6C PRC1 PRR33 PRXL2C PTCH2 PTCHD3 PTHLH PTRH2 PTRHD1 RAB15 RAB8B RAC1 RAD51B RALB RANBP9 RAPGEF6 RCC2 RCCD1 RCE1 RDH12 RFX3 RGS22 RIT1 RMDN1 RNASEH2C RNF145 RNF185 RNF212 RNF34 RNFT1 RNLS ROCK2 RPIA RPL37A RPLP0 RPS23 RPS6KB1 RPS8 RRP1B RSPH6A RSPO3 RTKN2 RUMY2 SAMD3 SCAI SCN3A SEC14L2 SEC14L4 SEC22B SECISBP2L SELENOM SERPINF1 SETBP1 SETD2 SETD4 SETD9 SGCE SHROOM1 SIVA1 SKIDA1 SLBP SLC14A2 SLC22A4 SLC22A5 SLC23A3 SLC25A29 SLC25A37 SLC25A47 SLC35E4 SLC38A6 SLC4A7 SLC4A8 SLC68A1 SMC2 SMIM43 SNRPD2 SNX32 SNX5 SPAG1 SPATA31D4 SPATC1L SPOCD1 SPON2 SPPL3 SPTBN2 SRGAP1 SRGAP2C SRMS SSBP4 SSR1 SSR3 STAU1 STC1 STRADA STRADB STXBP4 SYT11 TADA1 TBX15 TCEA2 TCN2 TDRP TEFM TENT5A TENT5C TESK2 THBS3 TIPARP TMBIM1 TMED3 TMEM151A TMEM176A TMEM176B TMEM245 TMEM44 TMIE TNNI2 TNNT3 TNS1 TOM1L1 TOP6BL TOX3 TPCN2 TPM1 TPSAB1 TRAK2 TRIM32 TSPAN32 TUBG2 UQCR10 UROD USP42 USP8 VMP1 WARS1 WASHC2A WDFY1 WDR38 WDR91 YBEY ZBTB42 ZDHHC13 ZDHHC18 ZDHHC24 ZFHX4 ZFP36L1 ZFYVE26 ZHX2 ZMAT5 ZNF320 ZNF367 ZNF404 ZNF45 ZNF800 ZNRF3 ZSWIM5

Column: 12885_2025_14095_MOESM2_ESM.xlsx-Sheet1-Unnamed_1
Genes (20): AAMP ADCY3 APOBEC3B CASP8 CENPO DNAJC27 DUSP18 EFR3B FLACC1 FZD7 HSCB ID1 MAFF MTMR3 POMC PTRHD1 RPL37A SLC35E4 STRADB TNS1

Column: 12885_2025_14095_MOESM3_ESM.xlsx-Sheet1-Table_S3_MAGMA_gene-based_test_identified_348_significant_genes_associated_with_breast_cancer
Genes (328): AAMP ACAP1 ACO1 ADAM29 ADAMTS12 ADCY3 ADO ADSS1 AK2 AKAP9 ANHX ANKRD13C ANTXR1 ANXA13 AP1M1 AP1S3 ARHGEF1 ARL4C ASTN2 ATE1 ATG10 AZIN2 B3GNT8 BACH2 BBS1 BBS7 BCAS4 BLMH BTBD18 BZW1 CABP5 CAPRIN2 CASP8 CBX4 CBX8 CCDC117 CCDC170 CCDC88C CCDC91 CCND1 CD248 CD274 CDC14B CDC25B CDCA7 CDKAL1 CDKN2A CDKN2B CENPS CENPS-CORT CENPW CEP120 CEP85L CFL1 CHEK2 CHST9 CLIC1 CLTA CLTC COLGALT2 COMMD3-BMI1 CORT COX11 CPT1A CSF2 CTBP1 CYBRD1 CYP2U1 DAND5 DESI1 DLX2 DNAJC1 DNAJC27 DNMT3A DPP3 DRG1 DTNB DUSP16 EBF1 EEIG1 EFR3B EGFR EGR2 EIF4ENIF1 ELL EMB EMID1 EPB41L4A EPB41L4B ESR1 EXO1 EXOSC9 FAM177A1 FARSA FES FGFR2 FIBP FLACC1 FOSL1 FRRS1L FTO FURIN GCDH GCNT2 GID8 GIPR GJA9 GLIPR2 GNE GNG10 GOSR1 GPBAR1 GPN2 GPR161 GREB1 GSTM2 GYS1 HABP4 HCN1 HDDC3 HECTD3 HIVEP3 HMGCS2 HNF1A HORMAD2 HOXC4 HOXC5 HOXC6 HS3ST2 HSCB HSD17B1 HSF2BP IFITM3 IGF1 IGHMBP2 IGSF6 IPO8 ISYNA1 ITFG1 KCNB2 KCNN4 KCTD1 KDM2B KIAA0753 KIAA2012 KIF2C KLHL17 KLHL29 KREMEN1 LEAP2 LEF1 LHX3 LMX1B LRRC31 LRRC40 LRRIQ4 LSP1 LTO1 LYPD5 MAEA MAFF MAGI1 MAP3K1 MAPRE1 MASP1 MCM3AP MED31 MIER3 MLLT10 MN1 MOB3B MORC2 MRPL11 MRPS30 MRTFA MTAP MTERF1 MTMR3 MYBPC1 MYCBP MYEOV MYH9 MYL3 MYNN MYO18A NEK10 NETO2 NFE2L2 NFKBIL1 NFU1 NIBAN2 NKX1-1 NOC2L NPAS4 NUDC NUP210 OR4B1 OR4X1 OR5T1 OR6C4 OR8K1 OSBP2 PABPN1L PALM2AKAP2 PARP8 PAX9 PCNT PEG10 PELI3 PEX14 PHGDH PHKB PIGH PIK3R1 PIP4K2A PKD1 PKD2 PLA2G3 PLA2G6 PLEKHA2 PLEKHD1 PLEKHG4B PLEKHH3 PLEKHN1 PLPP4 PLXNA2 PMM1 PNKD PODNL1 POLR2E POMC PPFIBP1 PPP2R3C PRAME PRC1 PTCH2 PTHLH PTRH2 RAB8B RAD51B RANBP9 RAPGEF6 RBM14-RBM4 RBM4 RBPMS RCC2 RCCD1 RDH11 RFX3 RNF185 RNF215 RPGRIP1L RPLP0 RPS23 RRP1B RUMY4 SAMD3 SERINC1 SERPINF1 SETBP1 SETD9 SGCE SGSM3 SIVA1 SKIDA1 SLC14A2 SLC35D2 SLC43A2 SLC4A7 SLC6A20 SLC8A1 SMIM43 SNX32 SPAG6 SPON2 SPTBN2 SRSF11 SSBP4 STRADB STXBP4 SV2A SYMPK TACC2 TBC1D8 TBX15 TCN2 TENT5A TENT5C TESK2 TGFBR2 TMEM200A TMEM245 TMEM88 TNNT3 TNP1 TNS1 TOM1L1 TOP6BL TOX3 TPH1 TRAK2 TRIM32 TRIM49B TSBP1 TTC28 TTC29 TUBG2 UQCR10 UROD USHBP1 UVSSA VMP1 WARS1 WDFY1 WNT7B XBP1 YBEY ZBED6 ZC3H11A ZDHHC18 ZDHHC24 ZFAND6 ZFP36L1 ZMIZ1 ZNF365 ZNF526 ZNRF3 ZSWIM5

Column: 12885_2025_14095_MOESM3_ESM.xlsx-Sheet1-Unnamed_1
Genes (325): AAMP ACAP1 ACO1 ADAM29 ADAMTS12 ADCY3 ADO ADSS1 AK2 AKAP9 ANHX ANKRD13C ANTXR1 ANXA13 AP1M1 AP1S3 ARHGEF1 ARL4C ASTN2 ATE1 ATG10 B3GNT8 BACH2 BBS1 BBS7 BCAS4 BLMH BTBD18 BZW1 CABP5 CAPRIN2 CASP8 CBX4 CBX8 CCDC117 CCDC170 CCDC88C CCDC91 CCND1 CD248 CD274 CDC14B CDC25B CDCA7 CDKAL1 CDKN2A CDKN2B CENPS-CORT CENPW CEP120 CEP85L CFL1 CHEK2 CHST9 CLIC1 CLTA CLTC COLGALT2 COMMD3-BMI1 CORT COX11 CPT1A CSF2 CTBP1 CYBRD1 CYP2U1 DAND5 DESI1 DLX2 DNAJC1 DNAJC27 DNMT3A DPP3 DRG1 DTNB DUSP16 EBF1 EEIG1 EFR3B EGFR EGR2 EIF4ENIF1 ELL EMB EMID1 EPB41L4A EPB41L4B ESR1 EXO1 EXOSC9 FAM177A1 FARSA FES FGFR2 FIBP FLACC1 FOSL1 FRRS1L FTO FURIN GCDH GCNT2 GID8 GIPR GJA9 GLIPR2 GNE GNG10 GOSR1 GPBAR1 GPN2 GPR161 GREB1 GSTM2 GYS1 HABP4 HCN1 HDDC3 HECTD3 HIVEP3 HMGCS2 HNF1A HORMAD2 HOXC4 HOXC5 HOXC6 HS3ST2 HSCB HSD17B1 HSF2BP IFITM3 IGF1 IGHMBP2 IGSF6 IPO8 ISYNA1 ITFG1 KCNB2 KCNN4 KCTD1 KDM2B KIAA0753 KIF2C KLHL17 KLHL29 KREMEN1 LEAP2 LEF1 LHX3 LMX1B LRRC31 LRRC40 LRRIQ4 LSP1 LTO1 LYPD5 MAEA MAFF MAGI1 MAP3K1 MAPRE1 MASP1 MCM3AP MED31 MIER3 MLLT10 MN1 MOB3B MORC2 MRPL11 MRPS30 MRTFA MTAP MTERF1 MTMR3 MYBPC1 MYCBP MYEOV MYH9 MYL3 MYNN MYO18A NEK10 NETO2 NFE2L2 NFKBIL1 NFU1 NIBAN2 NKX1-1 NOC2L NPAS4 NUDC NUP210 OR4B1 OR4X1 OR5T1 OR6C4 OR8K1 OSBP2 PABPN1L PALM2AKAP2 PARP8 PAX9 PCNT PEG10 PELI3 PEX14 PHGDH PHKB PIGH PIK3R1 PIP4K2A PKD1 PKD2 PLA2G3 PLA2G6 PLEKHA2 PLEKHD1 PLEKHG4B PLEKHH3 PLEKHN1 PLPP4 PLXNA2 PMM1 PNKD PODNL1 POLR2E POMC PPFIBP1 PPP2R3C PRAME PRC1 PTCH2 PTHLH PTRH2 RAB8B RAD51B RANBP9 RAPGEF6 RBM14-RBM4 RBM4 RBPMS RCC2 RCCD1 RDH11 RFX3 RNF185 RNF215 RPGRIP1L RPLP0 RPS23 RRP1B RUMY4 SAMD3 SERINC1 SERPINF1 SETBP1 SETD9 SGCE SGSM3 SIVA1 SKIDA1 SLC14A2 SLC35D2 SLC43A2 SLC4A7 SLC6A20 SLC8A1 SMIM43 SNX32 SPAG6 SPON2 SPTBN2 SRSF11 SSBP4 STRADB STXBP4 SV2A SYMPK TACC2 TBC1D8 TBX15 TCN2 TENT5A TENT5C TESK2 TGFBR2 TMEM200A TMEM245 TMEM88 TNNT3 TNP1 TNS1 TOM1L1 TOP6BL TOX3 TPH1 TRAK2 TRIM32 TRIM49B TSBP1 TTC28 TTC29 TUBG2 UQCR10 UROD USHBP1 UVSSA VMP1 WARS1 WDFY1 WNT7B XBP1 YBEY ZBED6 ZC3H11A ZDHHC18 ZDHHC24 ZFAND6 ZFP36L1 ZMIZ1 ZNF365 ZNF526 ZNRF3 ZSWIM5
